Paper: PMC12045990
Gene lists read by software from the paper's tables and supplementary files (Rummagene). Names were converted to human gene symbols, whatever the organism studied; row order is not kept.

Column: 41467_2025_59252_MOESM3_ESM.xlsx-S1a_-_p_05_and_log2FC_0_5-Gene_names
Genes (426): ABHD14B, ACAD8, ACBD7, ACOT1, ACTL6B, ACY1, ADCYAP1R1, AGAP1, AHNAK, AKR1C1, AKR1C2, ALDH1A3, ALDOC, ALOX15, AMACR, ANK3, ANXA1, ANXA11, ANXA2, ANXA3, ANXA6, ANXA8, AP3B2, APBA1, APOE, ARHGAP6, ARPC1B, ARSF, ARSL, ASAH1, ASRGL1, ATF7, ATL3, ATP11C, ATP1B2, ATP6V0D1, AUTS2, BACH2, BCAT1, BLVRB, BORCS7, BRSK1, BST2, C1QTNF5, CA2, CA8, CACNA2D2, CACNB1, CADM2, CADPS2, CALD1, CALU, CAMKV, CAPG, CAPS, CASK, CAST, CBS, CCDC71, CDH1, CDK6, CDKN1B, CDON, CELF2, CELF3, CHL1, CLASP2, CLDN3, CLIC6, CLIP3, CLU, CLVS2, CNTN4, COL18A1, COL1A1, COL1A2, COL4A2, COL9A2, COLEC12, COLGALT1, CORO2B, CPLX1, CPLX2, CPT1A, CRABP1, CRIP1, CRMP1, CRTAP, CRYAB, CRYGD, CRYM, CST3, CTBS, CYB5R2, CYP27A1, DAAM1, DAB2, DCT, DCUN1D4, DCX, DDAH1, DEGS1, DIRAS1, DIRAS2, DLX1, DPF3, DPP10, DPYSL3, DPYSL4, DPYSL5, DSC2, DSG2, DTD1, DYNLL2, EDIL3, EFHD1, EFNB1, ELAVL3, ELAVL4, EMC10, EML2, ENDOG, ENO3, EPHB2, EPHX1, ERAP1, ERICH5, F11R, FABP5, FABP7, FAH, FAIM, FAM131B, FAM234B, FAM76B, FBLN1, FBXO2, FBXO30, FBXO44, FEM1B, FGF13, FGFBP3, FKBP10, FKBP9, FMNL3, FYN, GALM, GALNT12, GALNT2, GDAP1L1, GFRA1, GLUL, GMPR, GNB3, GNG12, GPC4, GPM6A, GPRIN1, GPX8, GRB10, GRIP1, GSN, GSTK1, GUCY1B1, HINT3, HIP1R, HM13, HMGCS2, HOOK1, HSPA12A, HSPB1, HSPB6, HSPG2, ID1, IFITM3, IGFBP7, IKBIP, INPP5A, IPO8, IQGAP1, ISG15, ISLR2, JAKMIP2, JPT1, KALRN, KCNJ13, KIF5C, KLHDC8B, KLHL14, KRT15, KRT18, KRT19, KRT7, KRT8, LAMA1, LAMB1, LAMB2, LAMC1, LAMP5, LDHA, LGALS1, LGALS3, LGALS3BP, LIMCH1, LMCD1, LMNA, LMTK3, LMX1A, LPCAT2, LRATD2, LRIG1, MAB21L1, MAB21L2, MACROD2, MAGI1, MAN1C1, MAP4K4, MAP7, MAPRE2, ME3, MEGF10, MEST, MGARP, MID1, MMP14, MOV10, MOXD1, MRAS, MSMO1, MT-CO2, MTF2, MTHFSD, MUSTN1, MXRA8, MYL9, MYO1D, MYT1, NAPRT, NCAN, NCS1, NDEL1, NDNF, NDP, NDRG2, NECAP2, NEDD4L, NEK4, NFYA, NHERF1, NID2, NIPA1, NME4, NOL4L, NOVA1, NOVA2, NQO1, NR2F1, NRCAM, NRP1, NRXN1, NRXN2, OPLAH, OTX2, P3H1, P3H2, P3H3, P3H4, P4HA1, P4HA2, P4HB, PACC1, PAFAH1B1, PAFAH1B3, PAK3, PAX2, PBXIP1, PCDH19, PDE4B, PDGFRB, PDLIM7, PFKP, PGM5, PHYHIPL, PIP5K1C, PLCL2, PLEC, PLIN3, PLOD1, PLOD2, PLOD3, PLTP, PODXL, POU2F2, POU4F2, PPA2, PPFIA3, PPIC, PPP1R14B, PREX2, PRKCB, PRKG1, PRPH, PRPS1, PRR12, PRRT2, PTGIS, PTGR1, PTOV1, PTPRZ1, PXDN, RAB11FIP1, RAB29, RAB31, RAB34, RABIF, RASA4, RBM47, RCBTB2, RCN3, RDH10, RETSAT, RGS7, RHOB, RHOG, RHPN2, RIDA, RLF, ROBO1, RPL18A, RPL27A, RPL32, RPS23, RRBP1, RRM2, RTN1, RTN4, S100A11, SCARB2, SCD, SDC2, SEC24D, SELENBP1, SEPTIN3, SEPTIN5, SEPTIN6, SERPINB9, SERPINF1, SERPINH1, SESTD1, SFXN3, SH3BGRL2, SLC16A10, SLC1A2, SLC1A3, SLC1A4, SLC3A2, SLC5A6, SLC6A1, SLIT2, SLITRK2, SMOC1, SMPD3, SNAP23, SNAP25, SNCA, SNCB, SNTB1, SORBS2, SPAG1, SPARC, SPATS2L, SQOR, SSBP2, STARD10, STX3, SULF1, SULT1A1, SYNJ1, SYT7, TAGLN, TAGLN2, TCEAL2, TDRP, TIPIN, TLN1, TMEM109, TMEM132B, TMEM132C, TMEM35A, TMEM88, TOX, TPBG, TPM1, TPM2, TPPP3, TPX2, TRIM25, TRIM67, TTC38, TTR, TUB, TUBB4A, TYMS, UBE2H, UCK1, UNC5B, VAMP8, VASN, VAT1L, VAX2, VCL, VPS72, VSNL1, VTN, WDR45B, WLS, WNT1, WNT3A, WNT8B, XPR1, YAF2, ZC2HC1A, ZC3HAV1, ZFYVE16, ZNF189, ZNF428

Column: 41467_2025_59252_MOESM3_ESM.xlsx-S1a_-_p_05_and_log2FC_0_5-Log2_ratio_10F_W3_1
Genes (234): ABHD14B, ACBD7, ADCYAP1R1, AKR1C1, AKR1C2, ALDH1A3, ALOX15, AMACR, ANXA1, ANXA11, ANXA2, ANXA3, ANXA6, APOE, ARHGAP6, ARSF, ARSL, ATF7, ATL3, AUTS2, BACH2, BCAT1, BLVRB, BST2, C1QTNF5, CA2, CADPS2, CAPG, CAPS, CBS, CCDC71, CDH1, CHL1, CLDN3, CLIC6, CLU, CLVS2, COL18A1, COL1A1, COL1A2, COL4A2, COL9A2, COLEC12, CPLX1, CPLX2, CRABP1, CRIP1, CRTAP, CRYAB, CRYGD, CRYM, CTBS, CYB5R2, CYP27A1, DAB2, DCT, DDAH1, DIRAS2, DLX1, DPF3, DYNLL2, EFHD1, EFNB1, ENDOG, EPHX1, ERICH5, F11R, FABP7, FAIM, FAM131B, FAM234B, FAM76B, FBXO2, FBXO30, FBXO44, FGF13, FGFBP3, FMNL3, GALNT12, GALNT2, GFRA1, GLUL, GMPR, GNB3, GNG12, GPX8, GRIP1, GSTK1, HOOK1, HSPB1, HSPB6, HSPG2, ID1, IFITM3, IGFBP7, ISLR2, KCNJ13, KLHDC8B, KLHL14, KRT15, KRT18, KRT19, KRT7, KRT8, LAMA1, LAMB1, LAMB2, LAMC1, LAMP5, LGALS1, LGALS3, LGALS3BP, LIMCH1, LMNA, LMTK3, LMX1A, LPCAT2, LRATD2, LRIG1, MAB21L1, MAN1C1, MAP7, ME3, MEGF10, MGARP, MID1, MOV10, MOXD1, MTHFSD, MXRA8, MYL9, MYT1, NCAN, NDEL1, NDNF, NDP, NECAP2, NHERF1, NID2, NIPA1, NME4, NQO1, NRXN1, NRXN2, OPLAH, OTX2, P3H1, P3H2, P3H3, P3H4, P4HA1, P4HA2, PAFAH1B1, PAX2, PBXIP1, PCDH19, PDE4B, PDLIM7, PGM5, PHYHIPL, PLEC, PLOD1, PLTP, PODXL, POU2F2, POU4F2, PPIC, PREX2, PRKCB, PRKG1, PRPH, PRRT2, PXDN, RAB29, RAB31, RASA4, RBM47, RCN3, RDH10, RGS7, RPL27A, RPL32, RPS23, RRBP1, S100A11, SCD, SDC2, SERPINB9, SERPINF1, SERPINH1, SFXN3, SH3BGRL2, SLC16A10, SLC1A2, SLC1A3, SLC5A6, SLC6A1, SLIT2, SLITRK2, SMOC1, SNAP23, SNTB1, SPAG1, SPARC, SPATS2L, SQOR, SSBP2, STX3, SULT1A1, TAGLN, TAGLN2, TDRP, TIPIN, TMEM109, TMEM132B, TMEM132C, TMEM88, TOX, TPBG, TPM2, TRIM25, TTR, TUBB4A, UNC5B, VAMP8, VASN, VAX2, VCL, VSNL1, VTN, WLS, WNT1, WNT3A, ZC3HAV1

Column: 41467_2025_59252_MOESM3_ESM.xlsx-S1a_-_p_05_and_log2FC_0_5-Log2_ratio_10F_pX3353_1
Genes (186): ACOT1, ACY1, AHNAK, AKR1C1, AKR1C2, ALDH1A3, ALOX15, ANXA1, ANXA11, ANXA2, ANXA3, ANXA8, APBA1, APOE, ARHGAP6, ARPC1B, ARSF, ARSL, ATF7, ATP1B2, BRSK1, BST2, C1QTNF5, CA2, CA8, CACNB1, CADM2, CADPS2, CALD1, CAMKV, CAPG, CAPS, CCDC71, CDH1, CELF3, CLDN3, CLIC6, CLVS2, CNTN4, COL1A1, COL1A2, COL4A2, COL9A2, CPLX2, CRABP1, CRIP1, CRYAB, CRYGD, CRYM, CTBS, CYB5R2, CYP27A1, DAB2, DCT, DCX, DIRAS2, DLX1, DPF3, DSC2, DSG2, EFHD1, EPHB2, ERICH5, F11R, FABP7, FAIM, FAM234B, FBXO2, FBXO44, FGFBP3, FMNL3, GFRA1, GMPR, GNB3, GPM6A, GPRIN1, HSPA12A, HSPB6, HSPG2, ID1, IFITM3, IGFBP7, ISG15, ISLR2, KCNJ13, KLHL14, KRT15, KRT18, KRT19, KRT7, KRT8, LAMA1, LAMB1, LAMC1, LAMP5, LGALS1, LGALS3, LMCD1, LMNA, LMTK3, LMX1A, LPCAT2, LRATD2, MAB21L1, ME3, MGARP, MOXD1, MTHFSD, MXRA8, MYL9, NCAN, NDP, NHERF1, NID2, NME4, NRCAM, NRXN1, NRXN2, OPLAH, OTX2, P3H2, P3H3, P3H4, P4HA1, P4HA2, PAX2, PDE4B, PFKP, PHYHIPL, PLOD1, PLTP, PODXL, POU2F2, POU4F2, PPIC, PREX2, PRKCB, PRKG1, PRPH, PRRT2, PTGIS, PTPRZ1, RAB31, RCN3, RPL32, RRBP1, S100A11, SDC2, SEC24D, SEPTIN5, SERPINB9, SERPINF1, SERPINH1, SH3BGRL2, SLC16A10, SLC1A4, SLC6A1, SLITRK2, SMOC1, SMPD3, SNAP25, SPARC, SQOR, STX3, SULF1, SULT1A1, SYT7, TAGLN, TCEAL2, TDRP, TMEM132C, TMEM88, TPBG, TPM1, TPM2, TTR, TUBB4A, UNC5B, VAMP8, VASN, VAX2, VTN, WLS, WNT1, WNT3A, WNT8B

Column: 41467_2025_59252_MOESM3_ESM.xlsx-S1a_-_p_05_and_log2FC_0_5-common_to_both
Genes (272): ABHD14B, ACBD7, ACOT1, ACY1, ADCYAP1R1, AHNAK, AKR1C1, AKR1C2, ALDH1A3, ALOX15, AMACR, ANXA1, ANXA11, ANXA2, ANXA3, ANXA6, ANXA8, APBA1, APOE, ARHGAP6, ARPC1B, ARSF, ARSL, ATF7, ATL3, ATP1B2, AUTS2, BACH2, BCAT1, BLVRB, BRSK1, BST2, C1QTNF5, CA2, CA8, CACNB1, CADM2, CADPS2, CALD1, CAMKV, CAPG, CAPS, CBS, CCDC71, CDH1, CELF3, CHL1, CLDN3, CLIC6, CLU, CLVS2, CNTN4, COL18A1, COL1A1, COL1A2, COL4A2, COL9A2, COLEC12, CPLX1, CPLX2, CRABP1, CRIP1, CRTAP, CRYAB, CRYGD, CRYM, CTBS, CYB5R2, CYP27A1, DAB2, DCT, DCX, DDAH1, DIRAS2, DLX1, DPF3, DSC2, DSG2, DYNLL2, EFHD1, EFNB1, ENDOG, EPHB2, EPHX1, ERICH5, F11R, FABP7, FAIM, FAM131B, FAM234B, FAM76B, FBXO2, FBXO30, FBXO44, FGF13, FGFBP3, FMNL3, GALNT12, GALNT2, GFRA1, GLUL, GMPR, GNB3, GNG12, GPM6A, GPRIN1, GPX8, GRIP1, GSTK1, HOOK1, HSPA12A, HSPB1, HSPB6, HSPG2, ID1, IFITM3, IGFBP7, ISG15, ISLR2, KCNJ13, KLHDC8B, KLHL14, KRT15, KRT18, KRT19, KRT7, KRT8, LAMA1, LAMB1, LAMB2, LAMC1, LAMP5, LGALS1, LGALS3, LGALS3BP, LIMCH1, LMCD1, LMNA, LMTK3, LMX1A, LPCAT2, LRATD2, LRIG1, MAB21L1, MAN1C1, MAP7, ME3, MEGF10, MGARP, MID1, MOV10, MOXD1, MTHFSD, MXRA8, MYL9, MYT1, NCAN, NDEL1, NDNF, NDP, NECAP2, NHERF1, NID2, NIPA1, NME4, NQO1, NRCAM, NRXN1, NRXN2, OPLAH, OTX2, P3H1, P3H2, P3H3, P3H4, P4HA1, P4HA2, PAFAH1B1, PAX2, PBXIP1, PCDH19, PDE4B, PDLIM7, PFKP, PGM5, PHYHIPL, PLEC, PLOD1, PLTP, PODXL, POU2F2, POU4F2, PPIC, PREX2, PRKCB, PRKG1, PRPH, PRRT2, PTGIS, PTPRZ1, PXDN, RAB29, RAB31, RASA4, RBM47, RCN3, RDH10, RGS7, RPL27A, RPL32, RPS23, RRBP1, S100A11, SCD, SDC2, SEC24D, SEPTIN5, SERPINB9, SERPINF1, SERPINH1, SFXN3, SH3BGRL2, SLC16A10, SLC1A2, SLC1A3, SLC1A4, SLC5A6, SLC6A1, SLIT2, SLITRK2, SMOC1, SMPD3, SNAP23, SNAP25, SNTB1, SPAG1, SPARC, SPATS2L, SQOR, SSBP2, STX3, SULF1, SULT1A1, SYT7, TAGLN, TAGLN2, TCEAL2, TDRP, TIPIN, TMEM109, TMEM132B, TMEM132C, TMEM88, TOX, TPBG, TPM1, TPM2, TRIM25, TTR, TUBB4A, UNC5B, VAMP8, VASN, VAX2, VCL, VSNL1, VTN, WLS, WNT1, WNT3A, WNT8B, ZC3HAV1

Column: 41467_2025_59252_MOESM4_ESM.xlsx-2A_all_p_0_05_l2fc_0_5-NAME
Genes (521): ABCB8, ABCC4, ACAD11, ACSF2, ACSL6, ACSS3, ACTA1, ACTC1, ACTN1, ACTN3, ADAM17, ADI1, ADPGK, AFAP1, AFF4, AHNAK, AHNAK2, AKAP8, ALDH1A1, ALDH1L2, ALDOC, ALG1, AMER2, AMOTL2, ANKLE2, ANO10, ANOS1, ANP32B, ANXA1, ANXA2, AQP1, ARFGEF3, ARG2, ARGLU1, ARMC9, ARPP19, ARRB2, AS3MT, ASF1A, ASPSCR1, ASS1, ATE1, ATF7IP, ATM, ATP11C, ATPAF1, AUH, BAG3, BBOX1, BCAR1, BCAT1, BLOC1S4, BLTP3B, BORCS6, BRAT1, BRMS1L, BTBD17, BTF3, BUD31, C1QBP, CAND2, CAPG, CASQ2, CAVIN1, CCDC25, CCDC8, CCDC9, CD44, CD9, CDC23, CDH4, CELSR2, CEND1, CHD4, CHL1, CKM, CLDND1, CLIC6, CNTN2, COL12A1, COL6A1, COL6A2, COMT, COQ6, CPNE4, CPS1, CPSF2, CRABP1, CRBN, CRIP2, CROCC, CROT, CRYAB, CRYBG3, CSRP3, CSTF2T, CTBP2, CTDSPL2, CTR9, CUX1, DCAF1, DCD, DCHS1, DCUN1D5, DDHD2, DDX19B, DDX41, DDX50, DES, DGAT1, DHRS13, DHX57, DIRAS1, DLG3, DMAC2L, DNAJB4, DNAJC9, DNMT1, DOCK11, DOCK6, DPF2, DPY19L1, DRAP1, DYNC1I1, EARS2, EBF3, EBNA1BP2, EDIL3, EED, EFNB3, ELN, EMC10, ENY2, EPB41, EPHA4, EPHX2, ERBB4, ERI3, EXOSC10, EXOSC7, EXOSC9, FABP3, FABP5, FAH, FAM114A1, FAT1, FAT3, FAU, FBLL1, FBXO2, FBXO3, FCHSD2, FEN1, FER, FHIT, FIG4, FLNC, FLYWCH2, FN1, FOXK2, FTH1, GADD45GIP1, GBP1, GCAT, GCC1, GDPD2, GFAP, GGA1, GLCE, GLE1, GLIPR2, GLS, GNG12, GOLPH3L, GPC2, GPC3, GPKOW, GPN1, GPN3, GPR50, GPRC5B, GRAMD1A, GRIPAP1, GSTT1, GTF3C2, GTPBP4, H1-10, H1-3, H2AZ1, HAPLN1, HCCS, HDAC8, HDDC3, HINT2, HMG20A, HMGB2, HMGN4, HNRNPA0, HOMER3, HTRA1, IFI16, IFIT3, IFT22, IGF1R, IGF2BP1, IGFBP5, IGSF21, IKBKB, INA, INF2, IRS1, IRS2, ISOC2, ITGA7, ITPK1, ITPRID2, JAK1, KCTD21, KDELR1, KDM3B, KDM4B, KIF13B, KMT2A, KMT2B, KPNA2, KRT18, KRT8, LCP1, LDAH, LDB3, LGALS1, LGALS3, LGALS3BP, LIMD2, LMNA, LPCAT3, LRATD2, LRRC20, LRRN1, LSM14A, MAD2L1, MAP4K5, MAPRE2, MAPT, MAZ, MBD3, MCM3, MCM6, MEAK7, MED24, MED27, METAP1, METTL13, MIA2, MICU2, MIPEP, MLLT1, MLST8, MMP15, MOB3A, MPDU1, MPRIP, MRPL15, MRPL23, MRPL38, MRPL57, MRPS25, MRPS9, MRTFB, MSH3, MSI1, MSTO1, MT-CYB, MTIF3, MTMR2, MTPAP, MTTP, MVD, MYBPC1, MYH14, MYH3, MYH8, MYL1, MYL6B, NAA25, NAA40, NAMPT, NAPRT, NAV2, NCAM2, NCAN, NCAPD2, NCAPG, NCOR1, NDUFB1, NEB, NEFL, NEFM, NFIA, NFIX, NFKB1, NHLRC3, NIBAN1, NIBAN2, NKIRAS2, NKRF, NNMT, NOC2L, NOL10, NQO1, NR2F1, NR2F2, NRF1, NSD2, NT5DC3, NUDT12, NUDT2, NUSAP1, ODR4, OSTC, OSTF1, OXA1L, PACS2, PACSIN3, PAFAH1B1, PAN2, PATL1, PAWR, PBDC1, PCBD1, PCDH7, PCDHA4, PCID2, PCYT1A, PDCL3, PDE1A, PDE1C, PDLIM1, PEA15, PES1, PGM5, PGRMC1, PHAX, PHC2, PHEX, PHF10, PHF6, PHYKPL, PIK3C2B, PIN1, PIN4, PIPOX, PLEKHA6, PLIN2, PLXNA4, PLXNC1, POGLUT2, POLB, POLD2, POMT2, POU3F2, PPIC, PPIL2, PPOX, PPP1R12B, PRKCB, PRP4K, PRPF38A, PRPH, PRRT2, PRSS1, PSME3IP1, PUDP, PWP1, PWP2, RAB32, RABAC1, RABEP2, RABEPK, RABGAP1L, RAI14, RAMAC, RAP2B, RAVER1, RBBP7, RBM19, RBM6, RCC1L, RCOR2, RETSAT, REXO2, RGS7, RING1, RNF121, RPIA, RPL26L1, RPL39, RPS7, RRM2B, RRP12, RRP9, RWDD1, S100A10, S100A11, S100B, SAMD4B, SCAF4, SCARA3, SCLY, SDK2, SEC11C, SEC61G, SELENON, SELENOO, SEMA3C, SENP3, SF3B4, SFXN5, SLAIN2, SLC16A2, SLC1A5, SLC25A10, SLC25A46, SLC35A2, SLC35B2, SLC35E2B, SLC38A7, SLC4A1AP, SLC75A1, SLC8A1, SLIT2, SMARCD2, SMIM13, SMIM20, SMPD1, SNAP25, SNRPB, SNTB1, SNW1, SORBS1, SP3, SPARC, SQOR, SRBD1, SRPK1, SRPX, SRRM1, STAG1, STK39, STMN2, STOM, STUM, STXBP5, SULT1A1, SUMO1, SYN2, SYT7, TAGLN, TBPL1, TCOF1, TEX264, THOC5, TIMP3, TMA16, TMEM163, TMEM164, TMEM205, TMEM263, TMOD1, TMPO, TMT1A, TOMM22, TOP2A, TP53I11, TPD52L1, TPM2, TPP1, TRAPPC2L, TRIM21, TRIM46, TRIM47, TRUB1, TSLIG2, TSPO, TSR1, TTC28, TTC3, TTR, TUBGCP4, TXN2, TXNDC15, TXNRD2, UBAC2, UBE2J1, UBE2L6, UBE2S, UQCRQ, URI1, USP19, USP22, VAMP1, VAMP2, VAMP5, VEZT, VGF, VIM, VIRMA, VMA21, VPS37A, VTI1A, WASF2, XPO4, XPR1, XXYLT1, YAP1, ZC3H11A, ZC3HC1, ZNF362, ZNF532, ZYG11B, ZYX

Column: 41467_2025_59252_MOESM4_ESM.xlsx-2B_DE_heatmap-NAME
Genes (34): ADAM17, ANXA1, ANXA2, COL12A1, COL6A1, COL6A2, CUX1, EDIL3, ELN, FN1, GPC2, GPC3, HAPLN1, HTRA1, IGFBP5, LGALS1, LGALS3, LMNA, MMP15, NCAN, PAFAH1B1, PLXNA4, PLXNC1, PRSS1, RABGAP1L, S100A10, S100A11, S100B, SEMA3C, SLIT2, SPARC, SRPX, TIMP3, TMPO

Column: 41467_2025_59252_MOESM5_ESM.xlsx-Heatmap_top_matrisomal_DE-GENE
Genes (52): ADAMTS1, ADAMTS4, ANXA2, BMP4, BMP8B, CD109, COL12A1, COL1A1, COL24A1, COL4A3, COL4A4, COL4A5, CPAMD8, CTSD, CXCL14, FBN1, FGFBP3, FRZB, GDF10, GDF15, GPC6, HAPLN1, IGFBP7, INHBA, ISM2, ITGB7, LAMB1, LGALS8, MMP2, MSTN, NID2, PAFAH1B1, PAMR1, PAPLN, PAPPA2, PCSK6, PODNL1, PRL, PXDNL, RSPO3, SERPINF1, SFRP2, SPARCL1, SULF1, TGFB2, VIT, VTN, WFIKKN2, WIF1, WNT1, WNT7A, WNT7B

Column: 41467_2025_59252_MOESM5_ESM.xlsx-all_Matrisomal_DE-NAME
Genes (102): ADAM28, ADAMTS1, ADAMTS14, ADAMTS18, ADAMTS19, ADAMTS20, ADAMTS4, ADAMTS5, ADAMTSL3, ANXA2, ANXA4, ASPM, BMP4, BMP8B, BTC, C1QTNF3, CBLN4, CCL18, CCL2, CD109, CHADL, CHRDL1, CILP, CILP2, CLEC18C, CNTF, COL12A1, COL14A1, COL16A1, COL1A1, COL21A1, COL24A1, COL4A3, COL4A4, COL4A5, COL4A6, COL5A3, COL6A6, COL9A1, COLGALT2, CPAMD8, CTSZ, CXCL14, CXCL2, EGFL6, EMILIN1, EMILIN2, HAPLN1, HAPLN2, HAPLN3, IGF2, IGFBP3, IGFBP6, IGFBP7, ISM2, ITGA1, ITGA11, ITGA4, ITGB7, KAZALD1, LAMA1, LAMB1, LEFTY2, LGALS1, LGALS8, LGI1, LGI3, LIF, LTBP2, MEGF6, MFAP4, MGP, MMP1, MMP2, OGN, PAMR1, PAPLN, PAPPA2, PCOLCE2, PGF, PLAU, PLXDC1, PLXNA4, PLXND1, PODNL1, S100A11, S100A4, S100B, SDK2, SERPINB1, SERPINF1, SERPINF2, SFRP2, SLIT1, SMOC1, SPARCL1, TGFB2, TGFBI, WNT10B, WNT2B, WNT7A, WNT7B

Column: 41467_2025_59252_MOESM6_ESM.xlsx-Sheet1-Gene_names
Genes (55): BGN, C1QTNF5, CILP, COL11A1, COL15A1, COL1A1, COL1A2, COL3A1, COL5A1, COL5A2, CRELD2, CRISPLD2, CTHRC1, CTSC, CTSH, CTSZ, EDIL3, EMILIN1, FBLN2, FBN1, FBN2, FN1, LGALS1, LMAN1, LMNA, LOX, MATN2, MMP14, MXRA5, NGLY1, P3H1, P3H2, P3H3, P3H4, P4HA1, P4HA2, PAFAH1B1, PCOLCE, PLOD1, PLOD2, PLOD3, S100B, SERPINA3, SERPINB6, SERPINE1, SERPINE2, SERPINH1, SFRP1, SLIT2, SLIT3, SPARC, SPARCL1, TGFB1, TGFBI, TGM2

Column: 41467_2025_59252_MOESM7_ESM.xlsx-Hydroxylation-Gene_Names
Genes (92): ACLY, ACO1, ACTBL2, ACTN4, ACTR3, ALB, ANXA6, ATP5F1B, BSG, CALR, CASS4, CAST, CCT6B, CHAMP1, CKAP5, CLTC, CNPY3, CNTFR, COL12A1, COL1A1, COL1A2, COL24A1, COL2A1, COL3A1, COL5A1, COL5A2, COL6A3, CTTN, DOCK3, DPM1, EEF1A1, EEF1G, EIF2AK2, EPRS1, FBN1, FKBP10, FLNB, GBP3, GCN1, GDPD2, GM2A, GNAI2, GSTP1, HNRNPA3, HNRNPD, HNRNPH1, HNRNPU, HSPA5, HSPB1, ITIH3, KRT1, KRT2, KRT8, LMAN1, LRP1, MAGED2, MAP1B, MAP2, MAPKAPK5, MARCHF5, MARCKS, MPDZ, MTPN, MYH9, NES, NUP210, P3H1, PCARE, PHGDH, PLEC, PLOD1, PPP1R12A, PRKDC, PRPS1L1, PRRC1, RBBP7, RMDN3, RPL8, RPN2, RPS17, SCAF4, SPTBN1, SRRM1, TMX4, TTR, TUBB3, TUBB4A, UBA1, VCP, VDAC3, WARS1, XPO5

Column: 41467_2025_59252_MOESM7_ESM.xlsx-Phosphorylation-Gene_Names
Genes (223): ABI2, ABLIM1, ACIN1, ADD1, AFDN, AHNAK, AHSG, AKT1S1, ANK3, ARHGEF2, BCLAF1, CALU, CANX, CARHSP1, CCDC6, CDC42EP4, CDH11, CDS2, CEP170, CETN2, CFL1, CHAMP1, CLASP2, CLCN7, CLIC6, CNN3, COPB2, CRMP1, CTNNB1, CTNND1, CTNND2, CTTN, DBN1, DBNL, DCLK1, DCX, DDX47, DNAJC5, DPYSL2, DPYSL3, DPYSL5, DSTN, DYNC1H1, DYRK1A, EAF2, EBAG9, EEF1A1, EEF1A2, EEF1D, EIF3C, EIF4G2, EIF4G3, EIF5B, ELAVL1, ELAVL2, EPB41L3, EPS15L1, ETF1, FLNA, FLNC, FNBP1L, FOXO3, FRY, FSCN1, G3BP1, GAP43, GBF1, GFPT1, GFPT2, GIGYF2, GIT1, GJA1, GOLIM4, H1-4, H1-5, H3-5, HACD3, HDAC2, HDGF, HMGB1, HNRNPA1, HNRNPC, HNRNPK, HNRNPU, HNRNPUL1, HNRNPUL2, HSP90AA1, HSP90AB1, HSPA5, HSPB1, HUWE1, IFI16, IGF2BP1, IGF2R, ILF3, INA, IRF2BP2, IRF2BPL, ITSN1, ITSN2, JPT1, KHDRBS1, KIF5C, KPNB1, LARP1, LIMA1, LMNA, LSM14A, MAP1A, MAP1B, MAP1S, MAP2, MAP4, MAPT, MARCKS, MARCKSL1, MME, MROH8, MTDH, MYH10, MYH9, NAP1L4, NCAM1, NCOA5, NDRG2, NEFM, NES, NFIA, NGFR, NHERF1, NIBAN1, NOP56, NOP58, NPM1, NSFL1C, NUCKS1, NUP214, PAK2, PALM, PCBP1, PCBP2, PDCD4, PDHA2, PDLIM4, PDS5B, PEA15, PGAM1, PGK1, PGRMC1, PKP2, PLEC, PLEKHA6, PNN, PPIL4, PPP1R1B, PPP2R5D, PRKAR1A, PRKAR2A, PRKAR2B, PRKRA, PRP4K, PRPSAP1, PRPSAP2, PRRC2C, RAD23A, RAD23B, RALY, RBM14, RBM25, RBM39, RCC2, RDH14, RPS2, RPS3, RSAD2, RSF1, RTCB, RTN4, SART1, SEC31A, SEC61B, SEPTIN2, SEPTIN5, SERBP1, SF3A1, SH3KBP1, SLC4A10, SMARCC2, SNTB1, SON, SPAG9, SPN, SRC, SRRM1, SRRM2, SRRT, SRSF2, SSB, STMN1, STX1B, SYMPK, SYNPO, TCEA1, TES, THRAP3, TMPO, TOMM70, TP53BP1, TPI1, TPM2, TPPP, TPRN, TRA2B, TRIM28, TRUB1, UBAP2L, UBE4B, UBQLN2, UTP14C, VIM, WDR77, WDR87, ZRANB2

Column: 41467_2025_59252_MOESM8_ESM.xlsx-all_rescued_genes-Unnamed_0
Genes (206): AANAT, AARSD1, ABCA10, ABCA9, ABCC2, ACTA1, ADAM28, ADAM8, ADAMTS18, AMY2B, ARSL, ATF7IP2, ATG16L2, AVIL, B4GALNT3, BAAT, BRICD5, C1QTNF3, C2orf66, C3, CARD9, CCDC154, CCDC180, CCNL2, CCNP, CCR7, CFAP44, CGNL1, CH25H, CLDN19, CLK1, CORIN, CSAD, CTCFL, CYP26A1, CYP2E1, DHPS, DLK1, DMRT2, DNMT3B, DOCK5, DPY19L2, DQX1, DRAM1, DYNLT2, EGLN1, EGR1, ELF3, EN2, EPHA8, F11R, FAM110D, FAM9C, FAP, FBLN2, FGF17, FGFR4, FILIP1L, FOSB, FTCD, GABRA5, GADD45B, GCNA, GCNT2, GDNF, GFY, GIPR, GLT8D2, GNRH2, GOLGA8A, GOLGA8B, GPR137C, GPRC5A, GRIA2, GRXCR1, GSDMB, GZMK, HAAO, HBEGF, HES3, HPDL, HPX, IKZF3, IMPG2, ITGB1BP2, ITPR3, IZUMO4, JADE2, JCAD, KCNJ2, KCNK12, KCNQ4, KIAA0040, KLHDC7A, KLHL4, KRT23, KRTCAP2, L3MBTL1, LAT2, LDHD, LHFPL5, LILRB3, LILRB5, LIME1, LINGO3, LRRC66, LRRC7, MIOX, MT1X, MUC16, MYLIP, NABP1, NDUFA11, NEIL1, NFE2, NFKBIZ, NLRP3, NMU, NOL12, NOMO3, NOS1AP, NPAS4, NPIPA5, NPPC, NTN4, OVOL1, PABPC1L, PACSIN1, PCDHA12, PCDHB13, PCDHB4, PCDHGC4, PCED1B, PCSK9, PDE4C, PDIA2, PDXP, PDYN, PIPOX, PLEKHG6, PLK2, PNPLA3, POU2F3, PPP1R1B, PRND, RAB40A, RASD2, RASL11A, REELD1, RHBDL1, RPS10, RSRP1, RUNX3, SACK1G, SAMHD1, SAMSN1, SAPCD1, SAXO5, SECTM1, SERPINB8, SERPINI2, SERTAD1, SHFL, SHLD3, SHROOM4, SLC13A5, SLC26A7, SLC30A1, SLC35G2, SLC51B, SOCS1, SOX30, SP9, SPAG17, SPATA18, SSTR1, STAC, STK31, STRC, SYCP2L, SYNJ2, SYT6, TAS2R14, TCEAL5, TDRD6, TESMIN, THSD4, TM6SF2, TNFAIP2, TPH1, TRIM17, TSNAXIP1, U2AF1, UPK3B, USP44, WDR97, WNT3A, WNT9B, WSB1, YJEFN3, ZFP36, ZMAT1, ZNF20, ZNF365, ZNF367, ZNG1F

Column: 41467_2025_59252_MOESM10_ESM.xlsx-ECM-receptor_interaction_x0009_hsa-mi-ITGA1
Genes (11): COL1A1, COL24A1, COL4A3, COL4A4, COL4A5, COL6A6, ITGA1, ITGB7, LAMB1, SV2C, THBS2

Column: 41467_2025_59252_MOESM10_ESM.xlsx-gene_up_mirs_down-genes
Genes (22): APLNR, BDKRB2, CALCR, CD2, CDH1, CDH3, CHRNA1, CHRNA2, CHRND, COL1A1, COL24A1, COL6A6, DRD1, GRM5, HRH1, ICOSLG, NPY2R, S1PR3, TACR1, TBXA2R, THBS2, TSHR

Column: 41467_2025_59252_MOESM10_ESM.xlsx-genes_down_mirs_UP-genes
Genes (31): BAMBI, CD40, CLDN1, CLDN16, CLDN2, COL4A3, COL4A4, COL4A5, DKK2, FZD4, FZD6, GABRA2, GABRA4, GABRB1, GABRG1, GABRR1, GNG11, ITGA1, ITGB7, LAMB1, NCAM2, NFATC2, PTPRC, SDC2, SFRP2, SOST, SOX17, SV2C, TCF7, WIF1, WNT2B
